Gene lists read by software from the paper's tables and supplementary files (Rummagene). Names were converted to human gene symbols, whatever the organism studied; row order is not kept.

Genes (15): COPZ1, EBP, GAPDH, GATA1, HDAC6, HNRNPA1, ITGA5, NFE2, OTUD5, PIM2, PLP2, PQBP1, SUV39H1, WAS, ZNF385A
Column: NIHMS1541544-supplement-2.xlsx-Supplementary_Table_2a-Unnamed_1
Caption: lacked homopolymer stretches of more than 7 As, Gs, or Cs, or 4 Ts (**Supplementary Table 1**)

Genes (33): ACTB, BAX, BCAT2, CALR, CNBP, COPZ1, DHPS, DNASE2, FTL, FUT1, GATA1, H1-10, HDAC6, HNRNPA1, ITGA5, JUNB, KLF1, LYL1, MYC, NFE2, NUCB1, PLP2, PPP1R15A, PQBP1, PRDX1, RAB7A, RAD23A, RNASEH2A, RPL13A, RPN1, SEC61A1, TRIR, WDR83OS
Column: NIHMS1541544-supplement-2.xlsx-Supplementary_Table_2c-Supplementary_Table_2c_Catalog_numbers_Thermo_Fisher_for_FlowFISH_probesets
Caption: lacked homopolymer stretches of more than 7 As, Gs, or Cs, or 4 Ts (**Supplementary Table 1**)

Genes (30): BAX, BCAT2, CALR, CNBP, COPZ1, DHPS, DNASE2, FTL, FUT1, GATA1, H1-10, HDAC6, HNRNPA1, ITGA5, JUNB, KLF1, LYL1, NFE2, NUCB1, PLP2, PPP1R15A, PQBP1, PRDX2, RAB7A, RAD23A, RNASEH2A, RPN1, SEC61A1, TRIR, WDR83OS
Column: NIHMS1541544-supplement-2.xlsx-Supplementary_Table_3a-Unnamed_4
Caption: lacked homopolymer stretches of more than 7 As, Gs, or Cs, or 4 Ts (**Supplementary Table 1**)

Genes (11): COPZ1, GATA1, HBE1, HBG1, HBG2, HDAC6, HNRNPA1, MYC, NFE2, PLP2, PQBP1
Column: NIHMS1541544-supplement-2.xlsx-Supplementary_Table_3c-Unnamed_1
Caption: lacked homopolymer stretches of more than 7 As, Gs, or Cs, or 4 Ts (**Supplementary Table 1**)

Genes (844): AARS1, ABCF1, ABCF3, ABHD10, ACAD9, ACADVL, ACLY, ACP1, ACTR10, ACTR1A, ACTR1B, ADH5, ADI1, ADNP, ADPRS, ADSL, AFTPH, AGPAT1, AHCY, AHSA1, AIP, AK2, AKR1A1, AKR7A2, ALDH9A1, ALG5, ALG8, ANAPC13, ANAPC5, ANKRD10, ANP32B, ANXA6, ANXA7, AP2A2, AP2M1, AP2S1, AP3M1, AP3S1, APEX1, APH1A, ARAF, ARCN1, ARF1, ARF5, ARF6, ARFIP2, ARHGDIA, ARL5A, ARL6IP4, ARMC10, ARPC1A, ARPC2, ARPC5L, ASH2L, ASXL1, ATF4, ATIC, ATP5F1B, ATP5F1C, ATP5IF1, ATP5MC2, ATP5MC3, ATP5MJ, ATP5PB, ATP5PD, ATP5PF, ATP5PO, ATP6AP1, ATP6V0B, ATP6V0C, ATP6V0D1, ATP6V0E1, ATP6V1D, ATP6V1F, ATP6V1G1, ATXN10, AZIN1, B4GALT3, B4GALT5, BANF1, BCAP31, BCS1L, BECN1, BLOC1S1, BLTP2, BRD2, BTF3, BUB3, BUD23, BZW1, C11orf58, C14orf119, C19orf53, C5orf15, C6orf62, CAB39, CALCOCO2, CALR, CAMTA1, CANX, CAPNS1, CAPRIN1, CAPZB, CARS1, CASC3, CBX3, CCDC86, CCM2, CCNB1IP1, CCNG1, CCNL1, CCT3, CCT4, CCT5, CCT7, CCT8, CD164, CD46, CD99L2, CDC123, CDC16, CDC42, CDC5L, CDK2AP1, CERK, CGGBP1, CHCHD2, CHD4, CHLSN, CHMP2A, CIAO2A, CIAO2B, CIB1, CKAP4, CLINT1, CLK3, CLNS1A, CLP1, CLTA, CLTC, CNBP, CNIH1, CNNM3, CNOT1, CNOT7, COASY, COG1, COG2, COMMD3, COMT, COPB1, COPB2, COPS4, COPS6, COPS7A, COPS8, COPZ1, COQ5, CORO1C, COX4I1, COX5B, COX6B1, COX7A2, COX7A2L, COX7C, COX8A, CPSF4, CREG1, CSNK1A1, CSNK1D, CSNK2B, CTBP1, CTCF, CTNNA1, CTNNB1, CUEDC2, CUTA, CXXC1, CYC1, CYFIP1, CYREN, DAD1, DARS1, DBT, DCTD, DCTN2, DCTN3, DCTN6, DDB1, DDOST, DDX10, DDX17, DDX24, DDX27, DDX41, DDX42, DDX47, DDX56, DENR, DFFA, DHX15, DHX16, DHX30, DHX32, DIABLO, DNAJA3, DNAJC8, DNASE2, DPH5, DPM1, DUSP11, DUT, DYNLT1, ECH1, EDF1, EEF2, EGLN2, EIF1, EIF1B, EIF2A, EIF2AK1, EIF2B2, EIF2B3, EIF2B4, EIF2B5, EIF2S2, EIF4A1, EIF4A3, EIF4G1, EIF4G2, EIF4H, EIF5, EIF5A, ELAVL1, ELOA, ENSA, EOLA1, ERAL1, ERGIC3, ERH, ESD, ETF1, EWSR1, EXOC1, EXT2, FAM120A, FAM234A, FAM32A, FAM50A, FAM8A1, FBXL3, FBXO7, FDFT1, FEZ2, FIBP, FIS1, FLOT1, FNTA, FTO, FTSJ1, FUNDC2, FYTTD1, GABARAP, GALNT1, GANAB, GATAD2B, GATD3, GBF1, GDI2, GET3, GHITM, GLG1, GLO1, GNB1, GNB2, GNL3, GNPAT, GOLGA7, GOLPH3, GORASP2, GPI, GPR108, GRHPR, GRINA, GSK3A, GSTK1, GSTO1, GTF2I, GTF3C2, GUK1, H2AZ1, H2AZ2, HADHA, HAX1, HDAC3, HDGF, HEBP1, HELZ, HEXA, HGS, HIGD1A, HIGD2A, HINT1, HMBS, HMCES, HMGB1, HMGN3, HNRNPDL, HSBP1, HSD17B10, HSD17B12, HSD17B4, HSPA8, HSPA9, HUWE1, HYOU1, IARS1, IARS2, IDE, IDH3B, IDI1, IER3IP1, ILF2, IMMT, IMP4, INTS10, INTS11, IRAK1, ISCU, ITM2B, ITPK1, ITPKC, JTB, KARS1, KCMF1, KCTD20, KHDRBS1, KIAA1191, KLHDC2, KLHDC3, KMT5B, KPNB1, LAMP1, LAP3, LAPTM4A, LARP1, LDHA, LETMD1, LRPAP1, LRPPRC, LRRC47, LRRC59, LSM14A, LSM3, LSM4, LTAP1, LZTR1, MACROH2A1, MAD2L2, MAEA, MAGED1, MAN2C1, MAP2K1, MAPKAPK2, MAT2B, MAX, MEN1, METAP1, MFAP1, MGRN1, MGST3, MID1IP1, MIF, MKNK1, MLF2, MLH1, MLX, MORF4L2, MRFAP1, MRPL15, MRPL16, MRPL18, MRPL3, MRPL37, MRPL45, MRPL49, MRPL53, MRPS22, MRPS25, MRPS27, MRPS35, MRPS5, MRPS7, MTCH1, MTCH2, MTDH, MTREX, MUS81, NACA, NAP1L4, NARS1, NAT10, NCOA6, NCSTN, NDFIP1, NDUFA10, NDUFA2, NDUFA6, NDUFA8, NDUFA9, NDUFB10, NDUFB11, NDUFB2, NDUFB3, NDUFB4, NDUFB5, NDUFB9, NDUFC2, NDUFS2, NDUFS3, NDUFS4, NDUFS5, NDUFS6, NDUFS8, NDUFV1, NDUFV2, NEDD8, NENF, NFE2L2, NGRN, NISCH, NIT1, NOB1, NOL11, NOL7, NOLC1, NONO, NPLOC4, NSMCE2, NUCKS1, NUCLEOLIN, NUDC, NUDT3, NUP85, NUTF2, OAZ1, OAZ2, OCIAD1, ODC1, OGT, OS9, OTUB1, OXA1L, PA2G4, PABPN1, PACSIN2, PARK7, PARL, PARN, PARP1, PCBP1, PCBP2, PEBP1, PEF1, PEPD, PFDN2, PFDN5, PFN1, PGK1, PHB2, PHF23, PHPT1, PIGG, PIGT, PIGY, PIH1D1, PIP4P1, PITPNB, PLEKHJ1, PLOD3, PMVK, PNKD, POLDIP2, POLDIP3, POLR1D, POLR2B, POLR2C, POLR2E, POLR2G, POLR2H, POLR2I, POLR2J, POMP, POP4, PPA1, PPHLN1, PPP1CC, PPP1R11, PPP2CB, PPP2R1A, PPP2R2A, PPP2R5D, PPP6C, PRDX1, PRDX3, PRDX5, PRDX6, PREB, PRKAG1, PRKAR1A, PRMT1, PRPF8, PRPSAP1, PSMA1, PSMA2, PSMA4, PSMA5, PSMA6, PSMA7, PSMB1, PSMB2, PSMB3, PSMB4, PSMB5, PSMB6, PSMB7, PSMC2, PSMC5, PSMD1, PSMD14, PSMD2, PSMD4, PSMD7, PSMD8, PSME1, PTDSS1, PTGES3, PTP4A2, PTPN1, PUM1, PUM2, PYCR2, QRICH1, RAB10, RAB11A, RAB1A, RAB1B, RAB2B, RAB5A, RAB5B, RAB5C, RAB5IF, RAB7A, RABEPK, RABGGTB, RAN, RBBP4, RBBP7, RBCK1, RBM15B, RBM17, RBM39, RBM5, RBMX, REEP5, RELA, REPIN1, REPS1, RER1, RETREG2, RETREG3, RHOA, RING1, RMC1, RNF11, RNF34, RNF4, RNH1, RNPEP, RPA2, RPAIN, RPL10A, RPL11, RPL27, RPL30, RPL31, RPL32, RPL34, RPL35, RPL35A, RPL4, RPL6, RPL7L1, RPL8, RPN1, RPN2, RPP30, RPS13, RPS23, RPS24, RPS27L, RPS5, RPS6, RSAD1, RSRC2, RTCB, RTN4, RTRAF, RUFY1, RWDD1, SAE1, SAP18, SARAF, SART1, SCAMP2, SCAMP3, SCAND1, SCAP, SCP2, SDAD1, SDF2, SDF4, SDHA, SDHC, SDHD, SEC11A, SEC13, SEC16A, SEC24C, SEC31A, SEC61A1, SEC61B, SEC61G, SENP2, SERBP1, SERINC1, SERINC3, SET, SETD3, SETD5, SETD7, SF1, SF3A1, SF3B1, SF3B4, SF3B5, SF3B6, SH3GLB1, SHLD2, SIAH1, SIRT2, SIRT6, SKIC2, SLC25A3, SLC25A38, SLC25A5, SLC35E1, SLC38A2, SLC41A3, SLC71A2, SMPD4, SND1, SNRPA, SNRPB, SNRPB2, SNRPC, SNRPD2, SNRPG, SNU13, SNW1, SNX3, SNX9, SON, SPAG7, SPCS1, SPEN, SPG21, SPOP, SRM, SRP14, SRP19, SRP68, SRP9, SRPRA, SRPRB, SRRM1, SS18L2, SSNA1, SSR2, SSU72, STARD7, STAT3, STAU1, STOM, STRAP, STUB1, STX10, SUB1, SUCLG1, SUGT1, SUMO3, SUPT4H1, SUPT5H, SYPL1, TAF10, TALDO1, TARDBP, TATDN2, TAX1BP1, TBC1D14, TBC1D20, TBC1D9B, TBCA, TBCB, TCF12, TCF25, TCP1, TERF2, TERF2IP, TEX261, TFG, TGOLN2, THAP4, TIMM10, TIMM17B, TIMM8B, TIMM9, TJAP1, TM2D3, TM9SF2, TM9SF3, TMBIM1, TMED10, TMED2, TMED5, TMED9, TMEM147, TMEM14B, TMEM50A, TMEM59, TMEM87A, TMEM9B, TNPO1, TOMM20, TOMM40, TOMM7, TOMM70, TOR3A, TRA2A, TRAP1, TRAPPC2L, TRAPPC4, TRIAP1, TRIM26, TRIM27, TRIM28, TRIM44, TRIM8, TRIR, TSG101, TSPYL1, TTC19, TUBA1B, TUBA1C, TUBB, TUFM, TXN2, TXNL1, TXNL4A, TXNL4B, TXNRD1, TYW1, U2AF1, UBC, UBE2A, UBE2D2, UBE2D3, UBE2E1, UBE2I, UBE2N, UBE2Q1, UBE2R2, UBE2Z, UBE4A, UBL5, UCK1, UFC1, UFD1, UGP2, UQCRB, UQCRC2, UQCRQ, URM1, USP14, USP25, USP4, USP7, USP9X, UXT, VAMP3, VAPA, VCP, VDAC3, VIRMA, VPS26A, VPS28, VPS4A, VPS52, VPS72, VTI1B, WAC, WBP2, WDR1, WDR12, WDR45, WDR6, WDR73, WDTC1, WIPI2, XPC, XPO1, XRCC5, XRCC6, YARS1, YME1L1, YTHDF1, YWHAB, YWHAE, YY1, ZC3H11A, ZDHHC16, ZDHHC5, ZFAND3, ZFAND6, ZMYND11, ZNF207, ZNF384, ZNF410, ZNF638, ZNF672, ZNF706, ZNHIT3, ZRANB2, ZW10
Column: NIHMS1541544-supplement-2.xlsx-Supplementary_Table_5d-Supplementary_Table_5d_List_of_human_ubiquitously_expressed_genes
Caption: lacked homopolymer stretches of more than 7 As, Gs, or Cs, or 4 Ts (**Supplementary Table 1**)

Genes (62): ALAS2, BAX, BCAT2, CALR, CD164, CEP104, CNBP, CNDP2, COPZ1, DHPS, DNASE2, EPB41, EZH1, FADS1, FIG4, FTH1, FTL, FUT1, GATA1, H1-10, HBD, HBE1, HBG1, HBG2, HDAC6, HNRNPA1, ITGA5, JUNB, KCNN4, KLF1, LRRC47, LYL1, MRPS23, MYB, MYC, MYO1D, NFE2, NUCB1, PIM1, PIM2, PLP2, PPP1R15A, PQBP1, PRDX2, PRKAR2B, PTGR3, RAB7A, RAD23A, RAE1, RBM38, REEP5, RNASEH2A, RPN1, SEC61A1, SMG8, SMIM1, SPACA3, SUOX, TMEM98, TRIR, UROS, WDR83OS
Column: NIHMS1541544-supplement-2.xlsx-Supplementary_Table_6a-Unnamed_4
Caption: lacked homopolymer stretches of more than 7 As, Gs, or Cs, or 4 Ts (**Supplementary Table 1**)

Genes (923): AAK1, AARSD1, AATF, ACER3, ACIN1, ACOT9, ADAM10, ADAT1, ADAT2, ADCK2, ADSL, AGGF1, AIRIM, AKAP1, AKAP7, AKIP1, ALPG, ALPP, AMD1, AMDHD2, AMT, ANAPC1, ANKLE1, ANKRD13C, ANKRD16, ANO8, AOC2, AOC3, AOPEP, AP2S1, AP3S2, AP4B1, AP5B1, APEH, ARFGAP1, ARHGAP35, ARHGEF1, ARHGEF16, ARIH2, ARK2N, ARL4D, ARL6IP4, ARL6IP6, ARPC1A, ARPC1B, ARPC2, ARPC5, ARRDC2, ARSK, ARV1, ASB1, ASNS, ATG4A, ATP1A2, ATP5MF, ATP5MJ, ATP5PB, ATP6V0B, ATR, AUP1, AXIN1, B4GALT1, B4GALT2, B4GALT7, BABAM1, BAG1, BAG5, BASP1, BCAS3, BCKDHB, BCS1L, BECN1, BIRC6, BIVM, BRAF, BRCA1, BSG, BUD31, BZW1, C11orf68, C12orf43, C14orf119, C14orf93, C1orf174, C2CD4C, C2orf42, CAAP1, CACNA2D2, CALM3, CAMSAP1, CAPN10, CAPN15, CAPRIN2, CARMIL1, CASP10, CASP8, CBFB, CCDC124, CCDC127, CCDC142, CCDC32, CCDC40, CCDC43, CCDC71, CCDC82, CCDC85B, CCDC85C, CCDC93, CCNK, CCNT2, CCT6A, CDC16, CDC26, CDC34, CDC37L1, CDC42BPB, CDC42EP2, CDC42EP4, CDK19, CDK9, CENPA, CENPL, CEP104, CEPT1, CERCAM, CERS1, CES2, CFAP298, CFAP410, CFL1, CHAMP1, CHCHD2, CHCHD6, CHD1, CHERP, CHMP5, CHMP6, CHST10, CHST14, CHST2, CHTF18, CIAO2B, CIAO3, CIB1, CIMAP3, CISD3, CIZ1, CKAP2L, CLCC1, CLDN6, CLIP1, CLK1, CLTC, CMAS, CMTM3, CNOT2, CNOT9, COA3, COA8, COG1, COG2, COIL, COL14A1, COL18A1, COL9A3, COQ10B, COQ4, COQ5, COX6A1, COX7A2L, CPSF4, CRLF1, CRLS1, CRNKL1, CRTC1, CRYM, CSNK1A1, CSNK1D, CSNK2A1, CSTF3, CTDSPL2, CTH, CWC25, CXXC1, CYBC1, DAB2, DAD1, DALRD3, DAPK1, DARS2, DBF4B, DBNL, DCLRE1B, DCTN1, DCUN1D3, DDA1, DDX11, DDX20, DDX51, DDX56, DECR2, DFFB, DHX57, DHX8, DHX9, DIDO1, DIS3L2, DLG1, DNAJA1, DNAJC13, DNAJC17, DNAJC25, DNAL4, DNMT3L, DOLK, DOLPP1, DPF2, DPH2, DPH5, DPM2, DPY30, DRAM2, DSG2, DUS3L, DUSP3, DYNC1LI2, DYNC2I2, DYNLL1, E2F4, EAF1, ECEL1, ECPAS, EEF1B2, EEIG1, EEIG2, EFNB2, EFTUD2, EIF1AD, EIF2S3, EIF3B, EIF3J, EIF3M, EIF4A3, EIF4E2, EIF4EBP2, EIF5, ELK4, ELL, ELL3, ELOB, EML4, EMSY, ENDOV, ENO1, ENPP2, EP400, EPHB4, EPS15L1, ERI2, EVL, EXOC3, EXT2, EXTL2, F2RL1, FAM199X, FAM227A, FAM234A, FAM89B, FAN1, FANCF, FANCM, FAU, FBH1, FBXO45, FHL2, FHL3, FIBP, FIS1, FKBP15, FKBP3, FKBP8, FKRP, FLYWCH2, FMNL2, FN3KRP, FOXK2, FPGS, FRMD8, FRY, FUBP1, FUS, FYN, G3BP2, GABARAPL2, GALM, GATC, GCNT2, GDI2, GDPD1, GFM1, GIGYF2, GLRX3, GLS, GMCL1, GMEB2, GMPPB, GNL2, GOLGA2, GOLM2, GOLT1B, GPATCH8, GPC1, GPCPD1, GTF3C6, GTPBP1, GTPBP3, H1-2, H2AC6, H2AZ2, H6PD, HACL1, HADHB, HAT1, HAUS1, HAUS8, HCFC1R1, HCN2, HDAC8, HECTD3, HENMT1, HEXD, HIBCH, HIP1R, HIPK1, HIPK2, HIPK3, HNRNPAB, HNRNPK, HNRNPLL, HNRNPM, HSBP1, HSDL1, HTRA2, HYPK, ICOSLG, IFI30, IFNAR1, IFT22, IFT54, IFT56, IFT74, IGSF11, IGSF8, ILKAP, INAFM2, INO80, INO80D, INPP5B, INSIG2, INTS2, INTU, IP6K1, IPO13, IPO8, IQGAP1, IQGAP2, ITGB1, IVD, JOSD1, JRKL, KARS1, KAT5, KAT8, KCNJ8, KCNMB4, KCNQ2, KCTD5, KDM4A, KDM7A, KIAA1549, KIF13A, KIF1A, KLC1, KLHL20, KLHL28, KXD1, LAMC1, LBR, LGMN, LLPH, LMF1, LMTK2, LONP1, LRIF1, LRP10, LRRC20, LRRC40, LRRC47, LRRC8A, LRRFIP1, LSM4, LTV1, LUC7L2, LYRM1, LYSET, MAD1L1, MAGI3, MAML2, MAP3K11, MARCHF2, MARK3, MARS2, MAST3, MBTPS1, MCM2, MCM8, MCRIP2, MEAF6, MED26, MEGF6, MEMO1, METRN, METTL26, METTL5, METTL6, MFAP1, MICOS13, MID2, MIGA1, MIGA2, MIMS1, MKRN1, MKRN2, MLEC, MLF1, MLLT1, MLLT6, MOAP1, MOB4, MOGS, MON1A, MPV17L2, MRM2, MRPL28, MRPL45, MRPL49, MRPL52, MRPL53, MRPS17, MRPS33, MRRF, MRTFB, MTERF4, MTF1, MTMR10, MTNAP1, MUS81, MXD1, MYC, MYCBP, MYO5B, MYO9B, N4BP2L2, N4BP3, NAA20, NAB1, NACC2, NAIF1, NAP1L2, NARF, NBR1, NCBP1, NCBP2, NCK2, NDUFA11, NDUFA8, NDUFAF3, NDUFB2, NDUFB3, NDUFS1, NECTIN1, NFKB2, NFX1, NFXL1, NGRN, NHP2, NICN1, NIF3L1, NLE1, NMNAT2, NOA1, NOC4L, NOL11, NOMO1, NPAS1, NR2C2, NRSN2, NSMAF, NSMCE4A, NTAN1, NTS, NUAK2, NUDT1, NUP54, NWD1, ODF2, OGFOD2, OGFOD3, OGFR, ORC2, OXA1L, PABPC4, PAK1IP1, PAK2, PALD1, PANK3, PAQR4, PATJ, PAXBP1, PCBP1, PCGF2, PCNX3, PCOLCE2, PCYOX1, PDAP1, PDCL3, PDIA3, PDK1, PDPK1, PDS5B, PDXDC1, PDZD8, PEX3, PGAP6, PHAF1, PHYHD1, PHYKPL, PIGM, PIGQ, PIGZ, PIK3R2, PIP4K2B, PKN3, PLAA, PLEKHG4B, PLK3, PLOD3, PLS1, PM20D2, PNMA8A, PNRC1, PODXL2, POLE3, POLE4, POLM, POLR1B, POLR2B, POLRMT, POP5, POP7, PPA1, PPIL3, PPM1H, PPP1R26, PPP5C, PRDM15, PRDX6, PRKD2, PRMT5, PRP4K, PRPF38B, PRPF39, PRPF4, PRPF40A, PRR11, PRUNE2, PSMA5, PSMB3, PSMB5, PSMD10, PSMD12, PSME3, PSMF1, PSPH, PSRC1, PTBP1, PTBP3, PTCH1, PTGER4, PTGR1, PTPA, PTPN2, PTPRB, PTPRF, PTPRS, PTRH2, PTTG1IP, PURB, PUS1, PWP2, PXN, PYCARD, PYROXD1, QRICH1, QTGAL, RAB11A, RAB11B, RAB11FIP2, RAB11FIP3, RAB3A, RAB3GAP1, RAB40C, RABAC1, RAD51D, RAG1, RANBP3, RAP1A, RARS1, RB1CC1, RBBP7, RBCK1, RBM17, RBM18, RBM23, RBSN, RCHY1, RECQL, RELA, RERE, REX1BD, RFFL, RFX6, RGPD8, RHOA, RHOT2, RMDN3, RMND1, RMND5B, RNASEH2C, RNF10, RNF111, RNF123, RNF126, RNF138, RNF213, RNGTT, RNMT, RNPEPL1, RPF2, RPL23, RPL27, RPL3, RPL31, RPL32, RPL36, RPS19, RPS28, RPS4X, RPS8, RPUSD1, RPUSD2, RRN3, RRP1, RRS1, RSBN1, RSRC2, RUNDC1, RXYLT1, SAC3D1, SAFB, SAFB2, SAR1A, SART1, SAT1, SCPEP1, SCYL1, SDAD1, SDCBP, SDHA, SELENOI, SENP5, SERF2, SERPINB9, SETD3, SF3A3, SF3B1, SFSWAP, SGSH, SGSM3, SH3BP5, SINHCAF, SKA1, SKA2, SKIC3, SLC16A10, SLC19A1, SLC1A5, SLC20A1, SLC25A12, SLC25A24, SLC25A25, SLC26A11, SLC27A4, SLC30A6, SLC30A7, SLC31A1, SLC35E1, SLC35F6, SLC37A1, SLC37A3, SLC38A2, SLC41A1, SLC4A7, SLC60A2, SLCO1A2, SLITRK2, SLTM, SLX9, SMG7, SMG8, SMIM30, SMIM7, SMU1, SMURF1, SNAPC3, SNIP1, SNRNP27, SNRPG, SNX15, SNX8, SOCS7, SORT1, SOS1, SOX12, SPAST, SPG11, SPINT1, SPOUT1, SPPL3, SPRED1, SPTAN1, SRRM2, SRRT, SRSF11, SRSF12, SRSF7, SRSF9, SSB, ST6GALNAC6, STAG2, STRN4, STUB1, STX4, STXBP3, SUSD1, SWI5, SYAP1, SYNGR1, SYT6, SYVN1, SZT2, TACC2, TADA1, TAF1C, TAF2, TAGLN2, TASOR2, TBC1D13, TBC1D20, TBC1D24, TBC1D32, TBC1D8, TBCD, TECPR1, TEDC2, TENT2, TGFBRAP1, THAP12, THAP6, THOC6, THUMPD1, TIA1, TIGD1, TIGD7, TIMCC, TK2, TLCD5, TM2D1, TMED4, TMED9, TMEM14B, TMEM14C, TMEM160, TMEM170A, TMEM18, TMEM208, TMEM231, TMEM250, TMEM50B, TMEM53, TMEM87B, TMEM9B, TOGARAM1, TOMM22, TOR2A, TOX, TP73, TPMT, TPP2, TPRA1, TRAF3IP2, TRAF6, TRAIP, TRAK2, TRAPPC10, TRAPPC8, TRIAP1, TRIM33, TRIM37, TRIM4, TRIM44, TRIM56, TRIP6, TRMT6, TRMT61A, TRRAP, TRUB2, TSEN2, TSLIG2, TSLIG3B, TSPAN18, TSTD2, TTC12, TTC13, TTC31, TXLNG, TXNIP, TXNL1, TYSND1, U2SURP, UBA5, UBA52, UBAC1, UBE2F, UBE2J1, UBE2R2, UBN2, UBR3, UBR7, UBXN2B, ULK1, UPF1, URGCP, URM1, USE1, USO1, USP19, USP33, USP37, USP4, UTP11, VCF1, VCPIP1, VKORC1, VPS18, VPS33A, VPS37B, VPS51, WBP1, WDR24, WDR45B, WDR53, WDR54, WDR6, WEE1, WRAP73, WWC1, XIAP, XRN1, YIPF4, YKT6, YRDC, YTHDF1, YY1, ZBTB21, ZC3H12A, ZC3H4, ZC3H6, ZC3H8, ZC3HAV1, ZCCHC8, ZDHHC12, ZDHHC21, ZFPL1, ZFYVE19, ZFYVE21, ZKSCAN5, ZMIZ2, ZNF107, ZNF142, ZNF143, ZNF174, ZNF200, ZNF205, ZNF213, ZNF263, ZNF394, ZNF414, ZNF483, ZNF510, ZNF622, ZNF646, ZNF655, ZNF668, ZNF680, ZNF736, ZNF75A, ZNF8, ZNHIT2, ZNRD2, ZNRF2, ZSCAN32, ZZZ3
Column: NIHMS1541544-supplement-2.xlsx-Supplementary_Table_6b-Unnamed_4
Caption: lacked homopolymer stretches of more than 7 As, Gs, or Cs, or 4 Ts (**Supplementary Table 1**)

Paper: PMC6886585
